Paper: PMC11156609
Gene lists read by software from the paper's tables and supplementary files (Rummagene). Names were converted to human gene symbols, whatever the organism studied; row order is not kept.

Column: mmc7.xlsx-Sheet1-Supplementary_table_6_Hub_genes_matrix_of_COAD
Genes (253): FAM151A, BEST4, XPOT, RRS1, SMPDL3A, TMEM253, DKC1, GTPBP4, C11orf86, NOP2, ACOX1, GDPD2, RETSAT, ZBTB7B, VSTM2A, PDE8A, SLC7A5, SLC51B, MTHFD1L, SEMA6D, SLC6A19, GTF2IRD1, B3GALT1, APPL2, RAD54B, GPT, RILP, ZNF280C, TOMM34, SLCO4A1, SLC22A5, PDE6A, EIF3B, ASPG, ENPP6, RUVBL1, MIER3, SST, GLTP, POLR1G, KHDRBS2, EPOP, RXRG, LGALS4, WDR43, DNAJC2, PDCD2L, MS4A12, PRMT3, ALPI, MMP28, ZNF536, RNF152, HSP90AB1, SULT1A1, CCDC86, CDK4, UGT1A8, WDR12, USP2, RSL1D1, FBLIM1, DDN, PDCD4, TMEM72, CCNYL1, AADACL2, OTOP2, ZC3H8, PRR7, NKRF, TMIGD1, NUDCD1, TEX11, HPSE2, FOXQ1, GNL3, CA4, CHAD, NAAA, TOP1MT, CASP7, POLR1B, FAM180B, SSB, NOC3L, RIOK3, JADE3, CPEB3, DCUN1D5, TGIF2, ETFDH, NPY2R, UGP2, ELANE, SLC30A10, RRP9, CLCA4, ATIC, RELL1, ZZEF1, DDX56, DCAF13, CDH3, STBD1, ATP6V0D1, SCARA5, ZNF575, BRIX1, PUS7, CEP83, KCTD4, CCT6A, PDX1, TMEM37, CA2, CIPC, NAT10, METTL1, CD177, OSBPL3, HSD3B2, RRP12, ABCG2, CSE1L, MS4A10, NIFK, HILPDA, CLDN8, RBM47, HIGD1A, HSPD1, ITM2C, CHAT, UTP4, GPD1L, MUSK, CBX3, SLC25A34, PRSS22, IFT56, FAM135B, SRI, TRIB3, P2RX2, CHGA, KAT2A, TFAP4, CBFB, MTERF3, TDP2, TEAD4, CDHR5, SLCO4C1, TRANK1, SULT1A2, SPPL2A, HMGCLL1, ACADS, C1orf210, NR3C2, GNA11, DSCC1, CLDN1, DHX34, PACSIN2, XPO5, AKAP19, ZG16, MRGBP, CEMIP, TAT, CA1, MTM1, ETV4, PINK1, CASR, AHCYL2, LARGE2, GUCA2B, STX12, PUS1, SH2D7, TMEM82, RTKN, EIF2S2, ENTPD5, DHRS7C, RPF2, DAO, PPAT, DDX10, PHLPP2, CIMAP2, SCNN1B, ANKRD13B, SLC25A20, GLP2R, NOP58, PYY, PACC1, CLDN23, DDX31, DHRS11, NME1, OTOP3, PBLD, SMYD5, FUCA1, SLC26A2, MTBP, PLCE1, FEV, GBA3, HSD11B2, ABCB11, PNO1, CMSS1, SLC30A8, ESM1, ACTR3B, LYAR, TMEFF2, SLC36A1, AQP8, WDR74, RMDN2, SLC51A, WDR75, TMT1A, NOB1, GCG, GUCA2A, PNPT1, PKIB, AJUBA, RCL1, BYSL, KRT80, BMP3, SLC17A8, CA7, RBM28, TMEM236, PEX26, PPM1H, CPNE7, PLCD1, UTP14A, MDFI, ADH1A, HTR3E, PUM3

Column: mmc8.xlsx-Sheet1-Supplementary_table_7_Hub_genes_matrix_of_READ
Genes (143): GLTP, CDH3, PLCE1, DHRS7C, SPIB, NIFK, CA1, OTOP3, KLB, HM13, SLC5A6, PCSK2, EIF2S2, AJUBA, TCF7, AQP8, CBX8, MMP28, ABCB11, POLR1B, ETFDH, CCT6A, AVPR1B, KRT24, BRINP3, PUS7, CHAT, ALPI, KRTAP13-2, RGS13, PIK3C2G, ENDOD1, CPB1, MUSK, AMPD1, DNAJC2, SCGN, TMEFF2, SLC25A34, BEST4, RNF43, KLF4, GUCA2B, PYY, ETHE1, RAE1, VSTM2A, ADH1A, GBA3, FOXQ1, CA7, AKAP19, HIGD1A, GTF2IRD1, PKIB, ROPN1, FEV, PDCD4, RBM28, GLP2R, MTHFD1L, CTNND2, FAM151A, CA2, NFE2L3, SLC30A10, DDX27, CLDN1, HPSE2, TOMM34, ACTR3B, SLC4A4, SLC6A6, OTOP2, CCDC68, TEAD4, PDE4D, NELFCD, CLDN23, DKC1, MT1M, ST6GALNAC6, YTHDF1, KIAA1549, DAO, SLCO4A1, SSB, SH2D7, UNC5D, TMEM72, DDN, SPPL2A, FAM135B, B3GALT1, GUCA2A, IFT56, P2RX2, STAP1, CSE1L, ENPP6, SLC30A8, HMGCLL1, SYT10, AHCYL2, SHROOM4, TTI1, RNF152, SST, SCARA5, MEX3A, CALM1, CEMIP, MRGBP, GCG, TFAP4, NAT10, RIOK3, GRIK1, SLC17A8, POU5F1B, UTP14A, ELANE, CASR, GLDN, SMPDL3A, TMIGD1, TEX11, INSL5, NOP58, COL19A1, LARGE2, ETV4, SLC6A19, ARL14, CGREF1, UGP2, CEP72, TNFRSF13B, NPY2R, ENTPD5, PKHD1L1, KRT80, DSN1
